Source: Rummagene, which extracts columns of genes from supplementary tables. Genes are given as human symbols even where the study used another organism, and not in the table's order.

Genes (5): AGA, CAT, TAT, TBX1, UGT8
Column: 41598_2025_17044_MOESM1_ESM.docx-1-codon_ref

Paper: PMC12378329
